Paper: PMC4219566
Gene lists read by software from the paper's tables and supplementary files (Rummagene). Names were converted to human gene symbols, whatever the organism studied; row order is not kept.

Column: v1.xml-TABLE_1-Gene
Genes (7): CDH1 NME1 CD44 BRMS1 GAPDH KISS1 ARHGDIB
